Paper: PMC6814535 (part 3 of 3)
Source: Rummagene, which extracts columns of genes from supplementary tables. Genes are given as human symbols even where the study used another organism, and not in the table's order.

Column: NIHMS1531389-supplement-Dataset_1.xlsx-Plates_19_and_46-Unnamed_1
Caption: than 1.0 or less than −1.0 in both replicates of the screen (Fig. 2b–c, **Supplementary Table 1**)
Genes (342): ABLIM1 ABLIM2 ABLIM3 ACTA1 ACTA2 ACTB ACTC1 ACTG1 ACTG2 ACTL6A ACTL6B ACTL7A ACTL7B ACTN1 ACTN2 ACTN3 ACTN4 ACTR10 ACTR1A ACTR1B ACTR2 ACTR3 ACTR3B ACTR5 ACTR6 ACTR8 ACTRT1 ACTRT2 ACTRT3 ANK2 ANK3 APC APC2 ARPC3 ARPC4 AVIL BFSP1 CCIN CENPE CFL1 CFL2 CKAP5 CORO1A CORO2A CREBZF CRIP1 CRIP2 CRYAA CRYAB CSRP1 CSRP2 CSRP3 CTNNA1 CTNNA2 CTNNA3 CTNNAL1 CTTN CYLC1 DBNL DCLK1 DCTN1 DCTN6 DES DNAH17 DNAH7 DNAH8 DNAH9 DNAI1 DNAI2 DNAL4 DNASE1 DNM1L DRP2 DTNA DTNB DYNC1H1 DYNC1I1 DYNC1I2 DYNC1LI2 DYNLL1 DYNLRB1 DYNLRB2 EGR1 EGR2 EGR3 EGR4 ELF3 ELF4 ELK3 ELK4 EMX1 EN2 ETS2 ETV2 ETV7 EVX1 FOSL2 FOXA2 FOXB1 FOXC1 FOXD1 FOXD4L4 FOXE1 FOXE3 FOXJ2 FOXK2 FOXL1 FOXN4 FOXO3 FOXP4 FOXQ1 GCM2 GSC2 GTF2A1 GTF2F1 HAND1 HAND2 HELT HES1 HES6 HEY1 HEY2 HHEX HIC1 HIF3A HMX1 HNF1A HNF1B HOXA1 HOXA10 HOXA13 HOXA3 HOXA9 HOXB13 HOXB4 HOXB5 HOXB7 HOXB8 HOXC10 HOXC12 HOXC13 HOXC4 HOXC9 HOXD12 HOXD4 HR HSF1 IFNA1 IRF4 IRF5 IRF9 IRX3 IRX5 ISL1 ISL2 JADE3 JAG1 JUN JUNB JUND KAT6B KAT8 LBX1 LHX1 LHX2 LHX4 LHX5 LHX9 LMX1B MAFG MAX MAZ MEF2C MEF2D MEOX1 MKX MLLT10 MLLT6 MLXIPL MNAT1 MNX1 MSC MSX1 MSX2 MTF1 MYB MYBL1 MYBL2 MYC MYCN MYF5 NCOA1 NEUROD4 NEUROG3 NFIB NFIX NFKB2 NFYA NFYB NKX2-1 NKX2-5 NKX6-1 NKX6-2 NOTO NPAS1 NPAS3 NR0B1 NR4A1 NR4A2 NR4A3 OLIG1 ONECUT2 OTP OTX1 PA2G4 PAX2 PAX6 PHF14 PHF19 PHOX2A PHTF1 PITX1 PITX2 POLE3 PPARA PRDM10 PRRX1 PRRX2 PTF1A PTTG1 RAX RBPJ RBX1 RELA RHOXF1 RLF RORB RORC RUNX3 RXRA SALL2 SATB2 SCML2 SCRT1 SHOX SHOX2 SIM2 SIN3A SMAD4 SNAI1 SNAI2 SOX1 SOX10 SOX11 SOX15 SOX18 SOX2 SOX21 SOX3 SOX4 SOX5 SOX6 SOX7 SOX8 SOX9 SP3 SPEG SPI1 SPIB SPIC SPRY4 SRF SSRP1 STAT1 STAT2 STAT3 STAT4 STAT5A SUPT4H1 SUPT5H SUPT6H SYNM TAF13 TAF9 TAF9B TAL1 TARDBP TBCB TBX10 TBX20 TBX3 TCEA1 TCEA2 TCF15 TCF21 TCF3 TFAP4 TFDP2 TFDP3 TFE3 THRB TLX1 TLX2 TRPS1 TWIST1 TWIST2 UBTF VAX1 VAX2 VDR WHRN WT1 XAB2 XIRP2 YBX1 ZBTB20 ZBTB45 ZBTB7A ZFPM2 ZHX1 ZHX3 ZKSCAN1 ZKSCAN3 ZKSCAN4 ZMAT3 ZNF148 ZNF219 ZNF226 ZNF232 ZNF276 ZNF292 ZNF296 ZNF346 ZNF396 ZNF500 ZNF575 ZNF695 ZSCAN16 ZSCAN2 ZSCAN21 ZSCAN23 ZSCAN9

Column: NIHMS1531389-supplement-Dataset_1.xlsx-Plates_20_and_47-Unnamed_1
Caption: than 1.0 or less than −1.0 in both replicates of the screen (Fig. 2b–c, **Supplementary Table 1**)
Genes (336): ABTB2 ABTB3 ADCYAP1 ADIPOQ AFDN AKAP1 ANGPT1 ANGPTL1 ANGPTL2 ANGPTL3 ANGPTL5 ANGPTL6 ANGPTL7 APP AREG ARF1 ARF3 ARF4 ARF5 ARF6 ARFRP1 ARHGDIA ARHGDIG ARL1 ARL10 ARL11 ARL2 ARL3 ARL4A ARL4C ARL4D ARL5A ARL5B ARL6 ARL9 ATRN ATRNL1 BAK1 BAX BCL2 BCL2A1 BCL2L1 BCL2L10 BCL2L14 BCL2L2 BMP6 BMP7 BMP8B BOK CALCA CALCB CAPS CCN2 CD151 CD2AP CD59 CD82 CD86 CDC42 CHGA CLEC11A CLIP1 CNTNAP4 CRH CRHBP DAB1 DAB2 DIRAS1 DIRAS2 DLL4 DNM3 DRG1 DRG2 EEF1E1 EEF1G EFS ELN ENC1 EPPK1 ESPN EVPL EZR FAM47B FHOD1 FLG FLII FLNC FMNL1 FMNL2 GABARAP GABARAPL1 GABARAPL2 GAN GFAP GOLGB1 IFNA1 KATNA1 KATNAL1 KIF11 KIF13A KIF13B KIF14 KIF17 KIF18A KIF1A KIF1B KIF1C KIF20A KIF20B KIF21A KIF22 KIF23 KIF24 KIF25 KIF27 KIF2A KIF2C KIF3A KIF3B KIF3C KIF4A KIF5A KIF5B KIF5C KIF6 KIFAP3 KIFC1 KIFC2 KIFC3 KLC1 KLC2 KLC3 KLC4 KLHL1 KLHL10 KLHL12 KLHL17 KLHL18 KLHL2 KLHL20 KLHL27 KLHL3 KLHL4 KLHL5 KLHL7 KLHL8 KRT1 KRT10 KRT12 KRT13 KRT15 KRT17 KRT19 KRT2 KRT23 KRT3 KRT31 KRT32 KRT33B KRT34 KRT35 KRT37 KRT38 KRT39 KRT4 KRT40 KRT5 KRT6C KRT7 KRT75 KRT76 KRT77 KRT78 KRT79 KRT8 KRT83 KRT84 KRT85 KRT86 KRTAP2-2 KRTAP23-1 KRTAP5-1 KRTAP5-3 KRTAP5-5 KRTAP5-6 KRTAP5-7 LASP1 LCP1 LDB3 LIMA1 LIMS1 LIMS2 LMNA LMNB1 LMNB2 LMO7 LNX1 LNX2 LPP LPXN MAP1A MAP1B MAP1LC3B MAP2 MAP4 MAP7 MARK3 MEFV MEGF9 MGP MX2 MYH1 MYH10 MYH11 MYH13 MYH14 MYH2 MYH3 MYH4 MYH6 MYH7 MYH7B MYH8 MYH9 MYL11 MYL2 MYL7 MYL9 MYO10 MYO15A MYO15B MYO16 MYO18A MYO18B MYO19 MYO1A MYO1B MYO1C MYO1D MYO1E MYO1F MYO3A MYO3B MYO5A MYO5B MYO5C MYO6 MYO7A MYO9A MYOM3 MYOT MYOZ2 MYOZ3 MYRIP NEDD9 NEFL NES NF2 NIN NPHP3 NPHS2 NRAP ODF1 PARVA PARVB PDLIM1 PDLIM2 PDLIM3 PDLIM4 PDLIM5 PKP4 PLS1 PLS3 PRC1 PRICKLE1 PRICKLE3 PRPH PSTPIP1 PXN RCAN1 RCAN2 RCAN3 RDX RND2 RND3 RSPH4A SCIN SEPTIN4 SNTA1 SNTB1 SNTB2 SNTG1 SNTG2 SORBS2 SORBS3 SPAG4 SPAST SPRR1A SPRR1B SPRR2A SPRR2B SPRR2F SPRR2G SPRR3 SPRR4 SVIL SYNPO2 SYNPO2L TEKT1 TEKT2 TEKT3 TES TGFB1I1 TLN2 TNNC1 TNNC2 TNNI3 TNS2 TPM1 TPM2 TPM3 TPM4 TPT1 TPX2 TTBK2 TTLL1 TTLL4 TTN TUBGCP3 TUBGCP6 USH1C UTRN VIL1 VILL VIM WDR1

Column: NIHMS1531389-supplement-Dataset_1.xlsx-Plate_21_and_48-Unnamed_1
Caption: than 1.0 or less than −1.0 in both replicates of the screen (Fig. 2b–c, **Supplementary Table 1**)
Genes (326): AACS AASDH ACACA ACACB ACSL3 ACSL5 ACSL6 ACSM1 ACSM2B ACSM3 ADSS2 AKTIP AMFR ANAPC11 ANAPC2 ANKIB1 ARIH1 ARIH2 ASNS ASS1 BRAP CBL CBLB CBLC CBLL1 CCN4 CCN5 CDC34 CTPS2 DNAJC27 DZIP3 ECH1 ECHDC3 ECT2 EDA EDDM3A EDDM3B EFNB1 EGF ELF5 ELK1 ELMO1 EPO EPRS1 ERAL1 ERAS EREG ERF ERG ESM1 ETS1 ETV3 FBLN5 FBXO11 FBXO44 FBXO6 FBXW7 FGA FGB FGF1 FGF2 FGL1 FGL2 FLI1 G3BP1 GART GAS6 GCLC GCLM GDF5 GEM GPHB5 GRAP2 GRIP1 GTPBP4 GUCA2B GULP1 HACE1 HBEGF HECTD1 HECTD2 HECW1 HECW2 HERC2 HERC3 HERC5 HERC6 HLCS HOMER1 HOMER3 HRAS HUWE1 ICAM5 IFNA1 IFT27 IGF2BP1 IGF2BP2 INHA INHBA INS INSL3 ITCH JUP KDR KITLG KRAS LARS1 LARS2 LCP2 LEFTY1 LEFTY2 LEP LFNG LIG1 LIG3 LIG4 LILRB4 MARCHF6 MARCKS MARS2 MCCC1 MCCC2 MCL1 MFNG MGRN1 MIB1 MID1 MID2 MLF1 MRAS MRPL39 MSTN MTG2 MTHFS MX1 MYCBP2 NADSYN1 NAE1 NEDD4 NEDD4L NEURL1 NF1 NGF NHLRC1 NKIRAS2 NLGN1 NLGN2 NLGN3 NLGN4X NLGN4Y NOTCH1 NOTCH2 NOTCH3 NPY NRAS NTS OPA1 PAICS PC PCCA PDGFD PLCE1 PLCL1 PLCL2 PLG PRKN PRL PRMT5 PROK2 PTHLH RAB10 RAB11A RAB11B RAB13 RAB14 RAB15 RAB17 RAB18 RAB1A RAB1B RAB20 RAB21 RAB22A RAB23 RAB24 RAB25 RAB26 RAB28 RAB29 RAB2A RAB2B RAB30 RAB31 RAB32 RAB33A RAB33B RAB34 RAB35 RAB36 RAB37 RAB38 RAB39B RAB40A RAB40B RAB40C RAB41 RAB4A RAB4B RAB5A RAB5B RAB5C RAB6A RAB6B RAB6C RAB7B RAB8A RAB8B RAB9A RAB9B RABL2B RABL3 RAC1 RAC2 RAC3 RALA RALB RAN RAP1A RAP1B RAP2A RAP2B RAP2C RASD1 RASD2 RASL10A RASL10B RASL12 REG1A REM1 RERG RHEB RHEBL1 RHOA RHOB RHOBTB1 RHOBTB2 RHOBTB3 RHOC RHOD RHOF RHOG RHOH RHOJ RHOQ RHOT1 RHOT2 RHOU RHOV RIT1 RIT2 RND1 RNF144B RRAD RRAGA RRAGB RRAS RRAS2 RS1 RTN4 S100A11 S100A6 SAR1A SAR1B SAV1 SCG2 SCG5 SEMA3B SEMA3D SEMA4A SEMA4B SEMA4C SEMA4D SEMA4F SEMA4G SEMA5A SEMA5B SEMA6A SEMA6B SEMA6C SEMA6D SEMA7A SEPTIN2 SEPTIN5 SEPTIN7 SH3KBP1 SHC1 SHC2 SIGLEC9 SLAMF6 STC1 TAC1 TENM2 TG TGFB1 TGFBI THBS1 THBS2 THBS4 THY1 TMED1 TMPO TRAF1 TRAF3 TRAF6 TRIM23 TRIM58 TRIP10 UBE2F UBE2K UBE2O UBE2T UBR5 UCN VEGFA VEGFC WIF1

Column: NIHMS1531389-supplement-Dataset_1.xlsx-Plate_22_and_49-Unnamed_1
Caption: than 1.0 or less than −1.0 in both replicates of the screen (Fig. 2b–c, **Supplementary Table 1**)
Genes (338): ADORA3 AIMP1 AMIGO1 AMIGO2 ANGPTL4 ANXA10 ANXA2 ANXA3 ANXA7 ANXA8 ANXA9 BSN C1D C1R C1S C2 CAPN13 CAPNS2 CAST CAV1 CCS CD180 CD1D CD244 CD28 CD300A CD300E CD4 CD7 CDC37 CFD CIB1 CIITA CLSTN3 COCH COL8A1 COP1 CPNE1 CPNE7 CR1 CR1L CR2 CTBP1 CTBP2 CTNND1 DLL1 DMD DNAJC6 EDF1 EHD2 F12 FBLIM1 FBLN1 FBLN2 FBN2 FBN3 FCAMR FCER1A FCER1G FCER2 FCGR3B FCGRT FCRL1 FGG FKBP10 FKBP14 FKBP4 FKBP5 FKBP7 FLRT1 FLRT2 FLRT3 FMOD FRMPD2 FSHR GAK GATB GP1BA GP5 GSN GUCA1A HGFAC IBSP IFNA1 IFNGR2 IGFALS IL22RA2 ILF2 ITGB3 ITSN2 KDELR3 KIR2DS4 KLRB1 LAIR1 LAIR2 LBP LGR5 LHCGR LILRA1 LILRA2 LILRA3 LILRB5 LIN7A LIN7B LIN7C LPA LRFN1 LY9 MAGI1 MED12 MED12L MEGF10 MEGF6 MMP11 MMP12 MMP13 MMP15 MMP21 MMP23B MMP24 MMP25 MMP26 MMP28 MMP7 MMP8 MPDZ MYL1 MYL3 MYL4 MYL5 MYL6 MYL6B MYSM1 NCOR2 NECTIN1 NECTIN3 NELL2 NRIP2 NUCB1 NUCB2 OAS1 OC90 PAPLN PARD6G PATJ PCCB PDC PDCL PECAM1 PHF21A PIAS1 PIAS2 PIAS3 PIAS4 PIGR PKN1 PKP2 PKP3 PLCB1 PLCB2 PLCD4 PLCG1 PLCH1 PLCZ1 PML PPEF1 PPEF2 PPP3CA PPP3R1 PRKCE PRKCH PRKCI PRKCZ PRKRA PROC PSIP1 PSTPIP2 PZP RABGEF1 RAD18 RAET1E RCHY1 REPS1 REPS2 RFPL1 RFPL2 RFPL3 RIN1 RNF128 RNF130 RNF133 RNF135 RNF139 RNF14 RNF144A RNF148 RNF150 RNF152 RNF157 RNF216 RNF26 RNF34 RNF39 RNF7 ROBO1 ROBO3 RRBP1 RTN4R RTN4RL1 RUVBL1 RUVBL2 SAE1 SAFB SARS2 SEC23IP SENP6 SENP7 SF1 SFTPA2 SFTPD SIAH1 SIAH2 SIGLEC10 SKP1 SLC22A17 SLC25A13 SLC27A1 SLC27A3 SLC27A4 SLC27A5 SLC27A6 SLIT2 SLIT3 SMURF1 SMURF2 SND1 SOCS5 SP2 STARD3 SYN1 SYN3 SYVN1 THBS3 TLR1 TNFRSF1B TRIM10 TRIM11 TRIM13 TRIM16 TRIM17 TRIM2 TRIM22 TRIM25 TRIM26 TRIM29 TRIM3 TRIM31 TRIM32 TRIM33 TRIM35 TRIM36 TRIM37 TRIM38 TRIM39 TRIM4 TRIM40 TRIM41 TRIM42 TRIM43 TRIM45 TRIM46 TRIM47 TRIM48 TRIM49 TRIM5 TRIM50 TRIM51 TRIM52 TRIM54 TRIM55 TRIM56 TRIM6 TRIM60 TRIM61 TRIM63 TRIM64 TRIM66 TRIM67 TRIM68 TRIM7 TRIM8 TRIM9 TRIP12 TRIP6 TSG101 TTL TTLL11 TTLL3 UBA1 UBA2 UBA3 UBA5 UBA7 UBE2A UBE2B UBE2C UBE2D1 UBE2D2 UBE2D3 UBE2E1 UBE2E2 UBE2E3 UBE2G1 UBE2G2 UBE2H UBE2I UBE2J1 UBE2J2 UBE2L3 UBE2L6 UBE2M UBE2N UBE2Q1 UBE2R2 UBE2S UBE2V2 UBE3A UBE3B UBR1 UBR2 VARS2 VHL VHLL WARS1 WWP1 WWP2 ZFYVE19 ZMIZ1

Column: NIHMS1531389-supplement-Dataset_1.xlsx-Plate_23_and_50-Unnamed_1
Caption: than 1.0 or less than −1.0 in both replicates of the screen (Fig. 2b–c, **Supplementary Table 1**)
Genes (41): AMDHD2 ANAPC10 ASPA CDY1 DYNC1LI1 ECI2 EIF2B5 EIF5 FXYD3 HDAC4 HDAC6 HDAC7 HNRNPCL1 HNRNPR IFNA1 IREB2 MSI1 MTIF2 PIGL PROCR PTBP2 PTGES PTGS1 PTGS2 RALY SAG SIN3B SIRT1 SIRT2 SIRT4 SIRT5 SIRT6 SIRT7 SNRPD3 TLR3 TLR4 TNC TNXB TRIM21 TSHR VWA1

Column: NIHMS1531389-supplement-Dataset_1.xlsx-Plate_24_and_51-Unnamed_1
Caption: than 1.0 or less than −1.0 in both replicates of the screen (Fig. 2b–c, **Supplementary Table 1**)
Genes (345): AATF ADAMTSL1 ADAMTSL3 ADCK1 AEBP2 AFF1 AFF3 AGO1 AGO2 AHRR AHSP AIF1 AIP AIPL1 AIRE AMPH AP1B1 AP1M1 AP2B1 AP3B2 AP4B1 APBA1 APBA2 APBA3 APCS ARID4A ARID4B ARID5A ARID5B ARNT ARNT2 ASCL3 ASH2L ATF5 BAG2 BAG3 BAG4 BAG5 BAG6 BATF BCL6 BCL6B BET1 BGLAP BIN1 BIN3 BMAL1 BMAL2 BPIFB2 BPIFB6 BRCA1 BRF1 BRF2 BTF3 C1QBP CAB39 CABP1 CABP2 CABP4 CABP5 CABP7 CADPS CADPS2 CALB1 CALB2 CALML3 CALML5 CALML6 CALN1 CALR CALR3 CALU CAND1 CAND2 CANX CAPS2 CASQ1 CASQ2 CBFA2T2 CBFA2T3 CBFB CCAR1 CCL1 CCL11 CCL13 CCL16 CCL17 CCL18 CCL19 CCL2 CCL21 CCL22 CCL23 CCL24 CCL25 CCL26 CCL27 CCL5 CCL7 CCL8 CCT2 CCT3 CCT4 CCT5 CCT6A CCT6B CCT7 CCT8 CCT8L2 CD74 CDC20 CDH1 CDH10 CDH11 CDH12 CDH13 CDH15 CDH16 CDH17 CDH18 CDH19 CDH2 CDH20 CDH22 CDH23 CDH24 CDH26 CDH3 CDH4 CDH5 CDH6 CDH7 CDH8 CDH9 CEBPZ CETN1 CETN2 CETN3 CFHR4 CGN CGREF1 CITED2 CLDN1 CLDN10 CLDN11 CLDN14 CLDN15 CLDN16 CLDN17 CLDN18 CLDN19 CLDN2 CLDN20 CLDN22 CLDN23 CLDN3 CLDN4 CLDN5 CLDN6 CLDN7 CLDN8 CLDN9 CLGN CLINT1 CLN3 CLPX CNOT3 CNOT7 CNOT8 COL10A1 COL12A1 COL14A1 COL15A1 COL16A1 COL17A1 COL18A1 COL22A1 COL4A6 COL5A1 COL6A1 COL6A2 COL6A3 COL7A1 COL9A2 COL9A3 COPS5 COQ8A CRP CRTAC1 CTCF CTCFL CXCL11 CXCL16 CXCL6 DACH1 DACH2 DCHS1 DCHS2 DCP1A DLG5 DLK2 DMTF1 DNAJA1 DNAJA2 DNAJA3 DNAJA4 DNAJB1 DNAJB11 DNAJB12 DNAJB13 DNAJB2 DNAJB4 DNAJB5 DNAJB6 DNAJB7 DNAJB8 DNAJB9 DNAJC1 DNAJC11 DNAJC12 DNAJC13 DNAJC4 DNAJC5 DNAJC5B DNAJC5G DNAJC7 DNAJC8 DNAJC9 DPP10 DPP6 DPT DRAP1 DSC1 DSC2 DSC3 DSG1 DSG2 DSG3 DSG4 DTX1 DTX2 DTX3 DTX3L E4F1 EDEM1 EDIL3 EEF1A1 EEF1A2 EEF1B2 EEF2 EEFSEC EFEMP2 EFTUD2 EIF1AX EIF1AY EIF2B3 EIF2S1 EIF2S2 EIF2S3 EIF3B EIF3C EIF3E EIF3I EIF4B EIF4E EIF4E2 EIF4EBP1 EIF4G1 EIF4G2 EIF4G3 EIF5A ELAVL1 ELAVL2 ELAVL3 ELAVL4 ELF1 ELF2 ELL ELL2 EMILIN1 EMILIN2 EPN1 EPN2 EPN3 ETF1 ETV1 ETV4 ETV5 EXOC7 FAM3B FAT2 FAT3 FAT4 FCN1 FCN2 FCN3 FHL1 FHL2 FHL3 FHL5 FLOT1 FLOT2 FLT3LG FST FSTL1 FSTL5 GABPA GABPB2 GAS7 GATA1 GATA2 GATA3 GATA4 GATA5 GATA6 GCA GFI1 GFI1B GFM1 GFM2 GJA1 GJA10 GJA3 GJA4 GJA5 GJA8 GJB1 GJB2 GJB3 GJB4 GJB5 GJC1 GJC2 GJD2 IFNA1 MECOM MED17 MED26 MICU1 NCAN PARD3B TLE5 VCAN ZBTB46 ZNF461

Column: NIHMS1531389-supplement-Dataset_1.xlsx-Plates_25_and_52-Unnamed_1
Caption: than 1.0 or less than −1.0 in both replicates of the screen (Fig. 2b–c, **Supplementary Table 1**)
Genes (335): BMI1 CDHR1 CDHR5 CXCL8 EIF6 GJB6 GJC1 GJE1 GLI1 GLI2 GLI3 GLI4 GLIS1 GLIS3 GOLGA2 GOSR1 GOSR2 GP9 GRN GRPEL1 GRPEL2 GSPT1 GTF2A2 GTF2B GTF2E1 GTF2H2 GTF2H4 GTF2IRD1 GTF3A GTF3C3 GUCA1B HBS1L HCLS1 HINFP HLA-A HLA-DMA HNRNPA0 HNRNPA1 HNRNPA2B1 HNRNPA3 HNRNPAB HNRNPD HNRNPDL HNRNPK HNRNPL HNRNPM HOOK2 HPCA HPCAL1 HPCAL4 HRC HSP90AA1 HSP90AB1 HSPA1A HSPA1B HSPA1L HSPA2 HSPA4 HSPA4L HSPA5 HSPA6 HSPA8 HSPA9 HSPB1 HSPB2 HSPB6 HSPB7 HSPB8 HSPD1 HSPE1 HSPG2 HSPH1 HYOU1 IFI16 IFNA1 IFNB1 IL13 IL15 IL16 IL1A IL1B IL1RN IL2 IL24 IL4 IL5 IL6 IL7 IMP3 IMP4 ING1 ING2 ING4 ING5 JARID2 JMJD1C KCNIP1 KCNIP2 KCNIP3 KCNIP4 KCTD11 KCTD12 KCTD14 KCTD16 KCTD4 KDM3A KDM5B KEAP1 KLF1 KLF10 KLF11 KLF12 KLF13 KLF14 KLF15 KLF16 KLF2 KLF3 KLF4 KLF5 KLF6 KLF7 KLF8 KLF9 L3MBTL2 LAMA2 LAMA3 LAMA4 LAMA5 LAMB1 LAMB2 LAMB3 LAMC1 LAMC2 LAMC3 LARP4B LECT2 LETM1 LIF LIMD1 LIN9 LMAN1 LMAN2 LMO1 LMO2 LMO3 LMO4 LSM2 LTA LTB LZTR1 MACF1 MATN1 MATN2 MATN3 MATN4 MBL2 MDFI MDN1 MECOM MED25 MED6 MFAP4 MICA MICB MIER1 MIF MKKS MKRN1 MKRN2 MKRN3 MLLT1 MNDA MPHOSPH10 MRTFA MRTFB MSLN MTF2 MUC5B MXD3 MXI1 MYCBP MYOCD MYT1 MYT1L NAB1 NAMPT NAPA NAPG NCALD NCOA2 NFAT5 NFATC1 NFATC2 NFATC3 NFATC4 NFE2L1 NFE2L3 NFIL3 NFKB1 NFKBIB NFX1 NFXL1 NID1 NID2 NIFK NMI NOP56 NOP58 NPAS2 NPHP1 NPM2 NPM3 NPTX1 NPTX2 NPTXR NRF1 NRIP1 NSFL1C NTN1 NTN3 NTN4 NTNG1 NTNG2 NUP210 OCLN OCM OLIG2 OLIG3 OVOL1 OVOL2 P3H2 P3H3 PAFAH2 PARD3 PBX1 PBX2 PBX3 PBX4 PCBP1 PCBP2 PCBP3 PCBP4 PCDH1 PCDH10 PCDH12 PCDH15 PCDH17 PCDH18 PCDH19 PCDH20 PCDH7 PCDH8 PCDH9 PCDHA1 PCDHA10 PCDHA11 PCDHA12 PCDHA13 PCDHA2 PCDHA3 PCDHA4 PCDHA5 PCDHA6 PCDHA7 PCDHA8 PCDHA9 PCDHAC1 PCDHAC2 PCDHB1 PCDHB10 PCDHB11 PCDHB12 PCDHB13 PCDHB14 PCDHB15 PCDHB16 PCDHB2 PCDHB3 PCDHB4 PCDHB5 PCDHB6 PCDHB7 PCDHB8 PCDHB9 PCDHGA1 PCDHGA10 PCDHGA11 PCDHGA12 PCDHGA2 PCDHGA3 PCDHGA4 PCDHGA5 PCDHGA6 PCDHGA7 PCDHGA8 PCDHGA9 PCDHGB1 PCDHGB2 PCDHGB3 PCDHGB4 PCDHGB5 PCDHGB6 PCDHGB7 PCDHGC4 PCDHGC5 PCGF2 PCGF6 PDCD2 PDCD6 PDX1 PEAR1 PEF1 PER1 PFDN5 PGBD1 PHF1 PHF12 PHF20 PHF20L1 PIKFYVE PKNOX1 PKNOX2 PLA2G7 PLAG1 PLAGL1 RASSF9 RBMXL2 TC2N ZBTB48 ZC3H15 ZNF117 ZNF823 ZNF875 ZSCAN22

Column: NIHMS1531389-supplement-Dataset_1.xlsx-Plates_26_and_53-Unnamed_1
Caption: than 1.0 or less than −1.0 in both replicates of the screen (Fig. 2b–c, **Supplementary Table 1**)
Genes (336): DNAJC24 DNAJC30 EIF4H ELOB HSPA13 IFNA1 KDM5C KDM5D MED21 PLAGL2 PLPBP PNMA1 POLR2D PORCN POU1F1 POU2F1 POU2F2 POU2F3 POU3F1 POU3F2 POU3F3 POU3F4 POU4F1 POU4F2 POU4F3 POU5F1 POU6F1 POU6F2 PPARGC1A PPARGC1B PPP1R13B PPRC1 PQBP1 PRDM1 PRDM12 PRDM13 PRDM14 PRDM15 PRDM16 PRDM2 PRDM4 PRDM5 PRDM9 PROM2 PSMD9 PTN PTOV1 PVALB PYGO1 RBBP5 RBBP8 RBM24 RBM38 RBM4 RBM4B RCN1 RCN2 RCN3 RELB REPIN1 REST RFX1 RFX2 RFX3 RFX4 RFX6 RFXANK RGN RING1 RLIM RNF125 RNF138 RNF2 RNF4 RNF5 RPH3AL RRN3 RUNX1 RUNX1T1 RUNX2 RYBP S100A1 S100A10 S100A12 S100A13 S100A14 S100A16 S100A2 S100A3 S100A4 S100A5 S100A7 S100A8 S100A9 S100B S100G S100P SCGN SCUBE2 SDCBP SDF4 SEC63 SGMS1 SGTA SIRPA SIRPB2 SIRPD SIX4 SIX5 SKI SKIL SLC2A4RG SMAD1 SMAD5 SMAD6 SMAD7 SMYD1 SMYD2 SMYD3 SNAP23 SNAP25 SNCA SNW1 SNX1 SNX10 SNX11 SNX18 SNX2 SNX30 SNX4 SNX5 SNX6 SNX7 SNX8 SNX9 SP5 SP6 SP7 SP8 SPAG1 SPINK5 SPON1 SPON2 SPOP SREBF1 SREBF2 SRL SSB SSR1 ST13 ST18 STAB1 STAMBP STAMBPL1 STUB1 STX10 STX11 STX16 STX1A STX3 STX4 STX5 STX6 STX7 STX8 SYNPR SYP SYT1 SYT10 SYT11 SYT12 SYT13 SYT14 SYT15 SYT2 SYT3 SYT4 SYT5 SYT6 SYT7 SYT9 SYTL1 SYTL2 SYTL3 SYTL4 SYTL5 TADA3 TAF11 TAF5L TAF6 TAF6L TAF7 TAF7L TCEAL1 TCFL5 TCP1 TEAD1 TEAD2 TEAD3 TEAD4 TFAP2A TFAP2B TFAP2C TFAP2D TFAP2E TFCP2 TFCP2L1 TGFA THOC2 TJP1 TJP2 TJP3 TNF TNFSF10 TNFSF11 TOMM34 TOMM70 TP53 TP53BP2 TP63 TP73 TRAK1 TRAP1 TRAPPC4 TSC22D1 TSC22D3 TSC22D4 TSHZ1 TTC1 TTC3 TUFM U2AF1 U2AF1L4 UBP1 UHRF1 UHRF2 USF1 USF2 USH2A VAMP7 VAPA VAPB VBP1 VPS11 VPS18 VPS26A VPS35 VPS41 VSNL1 VWF WDFY1 WIZ WTIP YY1 YY2 ZBTB1 ZBTB11 ZBTB12 ZBTB14 ZBTB16 ZBTB17 ZBTB2 ZBTB24 ZBTB25 ZBTB26 ZBTB33 ZBTB38 ZBTB41 ZEB1 ZFP1 ZFP28 ZFP37 ZFP57 ZFP64 ZFP90 ZFPL1 ZFX ZFY ZFYVE16 ZFYVE21 ZIC1 ZIC2 ZIC3 ZIC4 ZIC5 ZIM2 ZIM3 ZKSCAN5 ZKSCAN7 ZMYND11 ZMYND12 ZNF10 ZNF100 ZNF101 ZNF117 ZNF12 ZNF121 ZNF124 ZNF132 ZNF133 ZNF134 ZNF135 ZNF136 ZNF138 ZNF14 ZNF140 ZNF141 ZNF142 ZNF146 ZNF154 ZNF155 ZNF157 ZNF16 ZNF160 ZNF169 ZNF17 ZNF174 ZNF175 ZNF177 ZNF18 ZNF180 ZNF189 ZNF19 ZNF195 ZNF197 ZNF2 ZNF20 ZNF200 ZNF260 ZNF280A ZNF280B ZNF280D ZNF33B ZNHIT3 ZRSR2 ZSCAN26

Column: NIHMS1531389-supplement-Dataset_1.xlsx-Plates_27_and_54-Unnamed_1
Caption: than 1.0 or less than −1.0 in both replicates of the screen (Fig. 2b–c, **Supplementary Table 1**)
Genes (216): DNAJC2 GZF1 IFNA1 IKZF1 IKZF2 IKZF3 IKZF4 MZF1 PATZ1 RNF114 TSHZ2 TSHZ3 ZBTB21 ZBTB49 ZBTB6 ZFAT ZFP82 ZKSCAN2 ZNF107 ZNF112 ZNF182 ZNF205 ZNF208 ZNF211 ZNF212 ZNF214 ZNF215 ZNF22 ZNF221 ZNF222 ZNF223 ZNF224 ZNF225 ZNF227 ZNF229 ZNF23 ZNF230 ZNF233 ZNF234 ZNF235 ZNF239 ZNF248 ZNF25 ZNF250 ZNF251 ZNF253 ZNF254 ZNF256 ZNF257 ZNF26 ZNF264 ZNF266 ZNF267 ZNF268 ZNF273 ZNF274 ZNF275 ZNF28 ZNF282 ZNF283 ZNF285 ZNF286A ZNF287 ZNF3 ZNF30 ZNF300 ZNF302 ZNF304 ZNF311 ZNF317 ZNF319 ZNF32 ZNF322 ZNF324 ZNF331 ZNF333 ZNF334 ZNF335 ZNF337 ZNF33A ZNF34 ZNF341 ZNF345 ZNF347 ZNF35 ZNF350 ZNF354A ZNF358 ZNF366 ZNF37A ZNF382 ZNF383 ZNF395 ZNF398 ZNF407 ZNF408 ZNF41 ZNF418 ZNF426 ZNF429 ZNF43 ZNF430 ZNF431 ZNF432 ZNF433 ZNF436 ZNF439 ZNF44 ZNF440 ZNF441 ZNF442 ZNF443 ZNF444 ZNF445 ZNF45 ZNF454 ZNF460 ZNF462 ZNF467 ZNF468 ZNF471 ZNF473 ZNF479 ZNF480 ZNF483 ZNF484 ZNF490 ZNF491 ZNF493 ZNF496 ZNF497 ZNF501 ZNF502 ZNF507 ZNF510 ZNF512 ZNF513 ZNF514 ZNF517 ZNF518A ZNF519 ZNF525 ZNF527 ZNF532 ZNF540 ZNF544 ZNF547 ZNF550 ZNF551 ZNF554 ZNF557 ZNF558 ZNF559 ZNF561 ZNF562 ZNF563 ZNF564 ZNF565 ZNF566 ZNF567 ZNF569 ZNF570 ZNF571 ZNF574 ZNF578 ZNF579 ZNF581 ZNF583 ZNF584 ZNF585A ZNF585B ZNF594 ZNF595 ZNF596 ZNF597 ZNF599 ZNF600 ZNF606 ZNF611 ZNF613 ZNF615 ZNF616 ZNF620 ZNF621 ZNF624 ZNF627 ZNF628 ZNF630 ZNF639 ZNF648 ZNF675 ZNF7 ZNF70 ZNF704 ZNF708 ZNF71 ZNF711 ZNF74 ZNF763 ZNF77 ZNF79 ZNF8 ZNF80 ZNF81 ZNF83 ZNF84 ZNF85 ZNF91 ZNF92 ZSCAN10 ZSCAN20 ZSCAN32 ZSCAN4 ZSCAN5A ZXDA ZXDB

Column: NIHMS1531389-supplement-Dataset_5.xlsx-Genes_Induced_5-fold_in_H441s-Unnamed_1
Caption: levels of expression of each DNA MMR gene comparable to uninfected cells (Fig. 3d, **Supplementary Table 3**)
Genes (204): ADAMTS4 ADCY10 ADGRE1 ADGRG3 ALDH8A1 AMH APOE ARID3C ASB2 ATF3 AXIN2 BAAT BEST2 C1orf162 C9orf152 CAMK1G CASS4 CCDC116 CCDC13 CCL20 CCL5 CD200R1 CFAP141 CHD5 CHRD CHRNB2 CHST11 CILP2 CIMIP2A CLDN6 CMPK2 CMTM2 CNTFR COL2A1 COLEC11 CPLX4 CRTAC1 CRYAB CRYBA1 CSF1 CSF2 CXCL1 CXCL10 CXCL11 CXCL3 CXCL8 CYBRD1 DIRAS1 DLL3 DLX2 DOK3 DUSP15 EFNB3 ENAM ERAS ERICH3 F13B FAM131B FAM180B FBLL1 FBXW10 FCER1G FGF21 FOS FOSB FOXJ1 FRZB G0S2 GAL3ST1 GAL3ST3 GAL3ST4 GAST GBP4 GDF9 GPBAR1 GREM1 GRM2 GYS2 HAMP HBEGF HERC5 HLA-DOA HSPA6 HTR1D ID2 IFI27 IFI44L IFI6 IFIT1 IFIT2 IFNB1 IFNL1 IFNL2 IFNL3 IL12A ITGA2B ITGB1BP2 KCNE4 KCNN1 KIF5A KRT14 KRTDAP LAG3 LHX3 LHX9 LRIT3 LRRC43 LRRN2 LSMEM1 LTA MATN4 MCMDC2 MGARP MROH8 MSH4 MX2 MYO7B NECAB2 NHLH1 NKX3-2 NLRP3 NR4A3 NRARP NUP210L OAS2 OASL OIT3 OPN1SW OR2I1 OVOL1 PKD1L3 PLA2G4C PLD6 PLEKHA4 PLK2 PNLDC1 POU1F1 PP2D1 PRKCG PRPH PRR18 PTX3 PYGM RAB6B RASD1 RASL10B RBPJL REEP2 RFPL2 RFPL4A RND1 RNF151 RPS6KL1 RRAD RSAD2 RSPH1 RSPH4A RSPO2 SEMA7A SERPINE1 SGK1 SLC25A34 SLC38A5 SLC5A5 SLC6A12 SLC6A13 SNAI1 SOAT2 SOCS1 SOST SP6 SPATA1 SPIB STAB1 STAT5A SULF2 SV2A SYN1 SYNDIG1L TAGLN3 TBR1 TEX14 THSD1 TLX2 TMEM151A TMEM266 TMEM31 TNF TNFAIP3 TNFRSF4 TNFRSF9 TTLL9 TULP2 UCN2 ULK2 USP44 VMO1 WDR38 XAF1 ZACN ZBP1 ZGLP1 ZMYND15 ZNF619

Column: NIHMS1531389-supplement-dataset_3.xls-RNA_levels-Unnamed_3
Caption: reduced (defined as a log2(fold change)<−0.2) in cells transfected with MSH2+6 siRNA (Fig. 5i–j, **Supplementary Table 5**)
Genes (12): EXO1 LIG1 MLH1 MLH3 MSH2 MSH3 MSH6 PCNA PMS1 PMS2 POLD1 RPA1
